Paper: PMC9307320 (part 22 of 25)
Source: Rummagene, which extracts columns of genes from supplementary tables. Genes are given as human symbols even where the study used another organism, and not in the table's order.

Column: si_table_5_ddac043.xlsx-Schwann-gene
Caption: AMD (n = 9) and control (n = 10) donors across each cell population (**Supplementary Material, Table S5**)  Click here for additional data file
Genes (1734): A2M, AASS, ABCA1, ABCA10, ABCA6, ABCA8, ABCA9, ABCD3, ABHD5, ABL2, ABLIM1, ACAP2, ACAT1, ACKR3, ACTB, ACTG1, ACTN4, ACTR2, ACYP1, ADAM10, ADAR, ADD1, ADD3, ADGRB3, ADGRL3, ADH5, ADI1, ADIPOR2, ADIRF, AEBP1, AFF4, AHCYL1, AHI1, AHNAK, AHR, AKAP12, AKAP13, AKAP19, AKAP9, AKT3, ALCAM, ALDH1A1, ALDH3A2, ALDH6A1, AMD1, ANAPC11, ANAPC16, ANAPC5, ANGPTL4, ANK3, ANKRD10, ANKRD11, ANKRD12, ANP32A, ANP32B, ANTXR2, ANXA1, ANXA2, ANXA5, ANXA6, ANXA7, AP1S2, AP2B1, AP2M1, APC, APLP2, APOC1, APOD, APOE, APOL6, APP, APPL1, AQP7, ARAP2, ARF1, ARF4, ARGLU1, ARHGAP15, ARHGAP24, ARHGAP29, ARHGAP5, ARHGDIA, ARHGEF10, ARHGEF12, ARHGEF26, ARID1B, ARID4A, ARID4B, ARID5A, ARID5B, ARIH1, ARL13B, ARL2, ARL6IP1, ARL6IP4, ARL6IP5, ARLN, ARMCX3, ARPC1A, ARPC1B, ARPC2, ARPC3, ARPC5, ARPP19, ARRDC3, ART3, ASAH1, ASAP2, ASH1L, ASPA, ASPH, ASXL1, ATF3, ATF4, ATN1, ATOH8, ATOX1, ATP1A1, ATP1A2, ATP1B1, ATP2B1, ATP2B4, ATP5F1A, ATP5F1B, ATP5F1C, ATP5F1D, ATP5F1E, ATP5IF1, ATP5MC2, ATP5MC3, ATP5ME, ATP5MF, ATP5MG, ATP5MJ, ATP5MK, ATP5PD, ATP5PF, ATP5PO, ATP6AP2, ATP6V0B, ATP6V0E1, ATP6V1G1, ATRAID, ATRX, ATXN7L3B, AZGP1, B2M, BACH1, BAG1, BAG3, BANF1, BAZ1B, BBX, BCL2, BCL3, BCL6, BCLAF1, BDP1, BEX3, BEX4, BHLHE40, BIRC3, BLOC1S6, BLTP1, BLVRB, BNIP2, BNIP3, BNIP3L, BOD1L1, BPTF, BRD2, BRD4, BRD7, BRI3, BRK1, BSG, BTF3, BTG1, BTG2, BTG3, BZW1, C11orf58, C11orf96, C12orf57, C19orf53, C1QL1, C1R, C1S, C1orf198, C1orf21, C5orf24, C6orf62, CAB39L, CACYBP, CADM1, CADM2, CADM3, CADM4, CALCOCO2, CALD1, CALM1, CALM2, CALM3, CALR, CAMK2D, CAMLG, CAMTA1, CANX, CAP1, CAPNS1, CAPS, CAPZA2, CAPZB, CAST, CAT, CAVIN1, CAVIN3, CBR1, CBX3, CBX5, CCDC47, CCDC82, CCL2, CCN1, CCN2, CCN5, CCND2, CCNI, CCNL1, CCSER2, CD14, CD151, CD164, CD44, CD46, CD47, CD55, CD59, CD63, CD74, CD81, CD9, CD99, CDC42, CDC42EP4, CDC42SE1, CDC50A, CDC5L, CDH19, CDH2, CDK13, CDK2AP2, CDKN1A, CDKN1C, CDKN2AIP, CDV3, CEBPB, CEBPD, CEBPZ, CELF2, CENPC, CEP350, CEP85L, CERS2, CFAP97, CFD, CFDP1, CFL1, CFL2, CFLAR, CGGBP1, CHADL, CHCHD2, CHD1, CHD4, CHD7, CHD9, CHL1, CHMP2A, CHMP2B, CHMP3, CHMP5, CHORDC1, CHPT1, CHURC1, CIAO2B, CIB1, CIRBP, CIRSR, CITED2, CKB, CLASP2, CLDND1, CLIC1, CLIC4, CLIP1, CLK1, CLSTN1, CLTA, CLTC, CLU, CNBP, CNN3, CNOT2, CNOT4, CNP, CNPY2, CNTFR, COBL, COL18A1, COL1A1, COL1A2, COL21A1, COL28A1, COL3A1, COL4A1, COL4A2, COL6A1, COL9A3, COMMD6, COMT, COPE, COPS2, COPS9, COTL1, COX17, COX4I1, COX5B, COX6A1, COX6B1, COX6C, COX7A1, COX7A2, COX7B, COX7C, COX8A, COXFA4, CPEB4, CPNE3, CREB3L2, CREBRF, CRIP2, CRYAB, CSDE1, CSNK1A1, CSNK1E, CSRNP1, CSRP1, CST3, CSTB, CTDSPL, CTNNA1, CTNNAL1, CTNNB1, CTNND1, CTSD, CTSF, CTSL, CWF19L2, CXXC5, CYB5A, CYBA, CYBRD1, CYCS, CYP27A1, CYP2U1, CYSTM1, DAD1, DAG1, DAZAP2, DBI, DDIT3, DDIT4, DDT, DDX17, DDX18, DDX21, DDX24, DDX3X, DDX46, DDX5, DDX6, DEGS1, DEK, DEPP1, DHRS7, DHX36, DICER1, DIXDC1, DKK3, DLC1, DMD, DNAJA1, DNAJB1, DNAJB2, DNAJB4, DNAJB6, DNAJC21, DNAJC3, DNAJC8, DOCK5, DOCK7, DPYSL2, DRAP1, DST, DSTN, DUSP1, DUSP6, DUT, DYNC1H1, DYNC1I2, DYNC1LI2, DYNLL1, DYNLRB1, DYNLT3, ECE1, EDF1, EDNRB, EEA1, EEF1A1, EEF1B2, EEF1D, EEF2, EGR1, EGR3, EHBP1, EID1, EIF1, EIF1AX, EIF1B, EIF2AK2, EIF2S2, EIF3A, EIF3E, EIF3F, EIF3G, EIF3H, EIF3I, EIF3J, EIF3K, EIF4A1, EIF4A2, EIF4A3, EIF4B, EIF4G2, EIF4H, EIF5, EIF5A, EIF5B, ELF2, ELOB, ELOC, EMP1, EMP2, EMP3, ENDOD1, ENG, ENO1, ENSA, ENY2, EPAS1, EPB41L2, EPC1, ERBB3, ERBIN, ERF, ERH, ERO1B, ESD, ETFB, ETNK1, ETS1, EZR, F3, FABP5, FADS3, FAM107B, FAM133B, FAM177A1, FAM204A, FAM3C, FAM53C, FAU, FBLN2, FBXL3, FCGRT, FERMT2, FEZ1, FGF2, FGFBP2, FGFR1OP2, FGL2, FIBIN, FIGN, FILIP1L, FIS1, FKBP1A, FKBP2, FKBP5, FKBP8, FLNA, FLOT1, FN1, FNBP4, FNDC3A, FNTA, FOS, FOSB, FOSL2, FOXD3, FOXJ3, FOXO1, FOXO3, FOXP1, FRG1, FRMD4A, FRMD6, FSTL1, FSTL3, FTH1, FTL, FUNDC2, FUS, FXR1, FXYD1, FXYD3, FYN, G3BP1, GAB1, GABARAPL1, GABARAPL2, GADD45A, GADD45B, GALNT15, GALNT2, GAPDH, GAS2L3, GAS7, GATAD1, GATM, GBP2, GCC2, GDF10, GDI2, GEM, GFRA3, GGNBP2, GHITM, GINM1, GJC3, GLG1, GLIPR2, GLIS3, GLO1, GLS, GLUL, GNAI2, GNAS, GNB1, GNB2, GNG11, GNG12, GNG2, GNG5, GOLGA4, GOLGB1, GPATCH8, GPBP1, GPC1, GPM6B, GPNMB, GPR155, GPX3, GPX4, GRAMD2B, GRIK2, GSN, GSTK1, GSTM3, GSTO1, GSTP1, GTF2B, GTF2H5, GTF2I, GUK1, GULP1, H1-0, H1-10, H2AJ, H2AX, H2AZ1, H2AZ2, H3-3A, H3-3B, H4C3, HADHA, HADHB, HAND2, HBEGF, HBP1, HERPUD1, HES1, HEXIM1, HINT1, HIPK3, HLA-A, HLA-B, HLA-C, HLA-E, HMGB1, HMGB2, HMGN1, HMGN2, HMGN3, HNRNPA0, HNRNPA1, HNRNPA2B1, HNRNPA3, HNRNPAB, HNRNPC, HNRNPD, HNRNPDL, HNRNPF, HNRNPH1, HNRNPH3, HNRNPK, HNRNPM, HNRNPR, HNRNPU, HOOK3, HP1BP3, HSBP1, HSD17B12, HSP90AA1, HSP90AB1, HSP90B1, HSPA12A, HSPA1A, HSPA1B, HSPA2, HSPA5, HSPA6, HSPA8, HSPA9, HSPB1, HSPD1, HSPE1, HSPG2, HSPH1, HTRA1, HYCC1, ID1, ID2, ID3, ID4, IDI1, IDS, IER2, IER3, IER5, IER5L, IFI16, IFI27, IFI27L2, IFI35, IFI6, IFITM2, IFITM3, IFNAR1, IFRD1, IGFBP4, IGFBP5, IGFBP6, IGFBP7, IK, IL11RA, IL1RAP, IL6ST, ILF3, ING1, INTS10, INTS6, IQGAP1, IQGAP2, IRF1, IRF2BP2, IRS2, ISCU, ISG15, ITGA1, ITGA2, ITGA6, ITGAV, ITGB1, ITGB1BP1, ITGB4, ITGB8, ITM2B, ITM2C, ITPR1, ITPRID2, JADE1, JAK1, JMJD1C, JTB, JUN, JUNB, JUND, KANK2, KANSL1, KAT2B, KCNMB4, KCTD12, KCTD3, KDELR1, KDM5A, KDM6B, KDSR, KHDRBS1, KHDRBS3, KIAA1217, KIDINS220, KIF1B, KIF5B, KLC1, KLF13, KLF2, KLF3, KLF4, KLF6, KLF9, KLHL24, KMT2A, KMT2C, KMT2E, KPNB1, KRR1, KRT10, KRTCAP2, KTN1, L1CAM, LAMA4, LAMB1, LAMC1, LAMP1, LAMP2, LAMTOR1, LAMTOR4, LAMTOR5, LAPTM4A, LARP7, LARS1, LDHA, LDHB, LEPROT, LGALS1, LGALS3, LGALS3BP, LGI4, LIMA1, LITAF, LMAN1, LMBRD1, LMNA, LMO4, LNPEP, LONRF1, LPAR1, LPGAT1, LPL, LPP, LRP1, LRP10, LRPAP1, LRRC58, LRRC8A, LSM14A, LTBP3, LTBP4, LUC7L3, LY6E, LYST, MAFF, MAGED2, MAL, MAP1B, MAP1LC3B, MAP3K2, MAP4, MAP4K5, MAPK1, MAPRE2, MARCHF6, MARCKS, MARCKSL1, MAT2A, MATN2, MATN4, MBD2, MBNL1, MBNL2, MBOAT2, MBP, MCAM, MCL1, MDK, MDM4, MECP2, MED13L, MEF2C, MEGF9, METAP2, METRN, METRNL, MFAP4, MFGE8, MGP, MGST3, MIA, MICOS13, MID1IP1, MIDN, MIF, MIMS2, MINDY2, MKLN1, MKNK2, MLF1, MLH3, MLXIP, MORF4L1, MORF4L2, MPC1, MPHOSPH8, MPZ, MRFAP1, MRPL20, MRPL33, MRPS6, MSN, MT-ATP6, MT-ATP8, MT-CO1, MT-CO2, MT-CO3, MT-CYB, MT-ND1, MT-ND2, MT-ND3, MT-ND4, MT-ND4L, MT-ND5, MT-ND6, MT1A, MT1E, MT1M, MT1X, MT2A, MT3, MTCH1, MTDH, MTPN, MTR, MTRFR, MXI1, MXRA8, MYADM, MYDGF, MYL12A, MYL12B, MYL6, MYL9, MYLIP, MYO5A, MYO9A, MYOT, MZT2B, N4BP2L2, NAA38, NABP1, NACA, NAMPT, NAP1L1, NARS1, NASP, NBN, NCAM1, NCAM2, NCKAP1, NCOA1, NCOA7, NCOR1, NDFIP1, NDRG1, NDRG2, NDUFA1, NDUFA11, NDUFA12, NDUFA13, NDUFA5, NDUFAF3, NDUFB1, NDUFB10, NDUFB11, NDUFB2, NDUFB4, NDUFB6, NDUFB7, NDUFB8, NDUFB9, NDUFC1, NDUFC2, NDUFS4, NDUFS5, NDUFS6, NEDD8, NEDD9, NEGR1, NEMF, NENF, NES, NEU1, NFAT5, NFE2L2, NFIA, NFIB, NFIC, NFIL3, NFIX, NFKBIA, NFKBIZ, NGFR, NIBAN1, NIBAN2, NIPBL, NKTR, NLGN4X, NME3, NMT1, NNMT, NOL7, NOP53, NOP56, NPC2, NPEPPS, NPM1, NPTX2, NR2F1, NR2F2, NR3C1, NR4A1, NR4A2, NR4A3, NRDC, NRIP1, NRN1, NRXN1, NRXN3, NSA2, NSD3, NSRP1, NTM, NUCB1, NUCKS1, NUCLEOLIN, NUDC, NUDT3, NUDT4, NUFIP2, NUPR1, OAT, OAZ1, OCIAD1, ODC1, OGA, OGFRL1, OPTN, ORMDL1, OSBPL1A, OSBPL8, OST4, OTUD7B, P4HB, PA2G4, PABPC1, PABPN1, PAFAH1B1, PAIP2, PAK2, PAPOLA, PARK7, PAXBP1, PCBP1, PCBP2, PCDH9, PCF11, PCGF5, PCM1, PCMT1, PCMTD1, PCNP, PCSK2, PDAP1, PDCD5, PDE4DIP, PDGFA, PDIA3, PDIA6, PDK4, PDLIM2, PDLIM4, PDS5B, PEA15, PEBP1, PFDN1, PFDN5, PFKFB3, PFN1, PGK1, PGM2L1, PGRMC1, PHACTR4, PHC2, PHF20, PHF20L1, PHF3, PHIP, PHLDA1, PHLDA3, PHLDB1, PIK3R1, PIM3, PIP4K2A, PJA2, PKIG, PKM, PKN2, PLAAT3, PLAT, PLCE1, PLCG2, PLEKHA4, PLEKHA5, PLEKHB1, PLK2, PLP1, PLPP1, PLSCR1, PLSCR4, PLXDC2, PMEPA1, PMP2, PMP22, PNISR, PNN, PNPLA2, PNPLA8, PNRC1, PNRC2, POGZ, POLR1F, POLR2A, POLR2F, POLR2L, POMP, PON2, PPA1, PPDPF, PPIA, PPIB, PPIG, PPIL4, PPM1K, PPP1CB, PPP1R10, PPP1R12A, PPP1R15A, PPP1R15B, PPP1R1B, PPP2CB, PPP2R2A, PPP4R2, PPT1, PRDX1, PRDX2, PRDX5, PRDX6, PRELP, PRIMA1, PRKAR1A, PRKCA, PRKDC, PRMT2, PRNP, PROS1, PRP4K, PRPF38B, PRPF40A, PRPSAP1, PRRC2B, PRRC2C, PRRG4, PRSS23, PRX, PSAP, PSIP1, PSMA1, PSMA3, PSMA7, PSMB1, PSMB3, PSMB4, PSMB6, PSMC5, PSMC6, PSMD8, PSME1, PTAR1, PTEN, PTGDS, PTGES3, PTGS2, PTK2, PTMA, PTMS, PTP4A2, PTPN12, PTPN13, PTPRA, PTPRZ1, PTTG1IP, PTX3, PUF60, PUM1, PURA, PYGL, PYURF, QKI, R3HDM2, RAB10, RAB14, RAB21, RAB2A, RAB34, RAB5A, RAB5C, RAB6A, RAB7A, RABAC1, RAC1, RACK1, RAD21, RAD23A, RALBP1, RALGPS2, RAN, RAP1A, RAP1B, RAPGEF5, RARRES2, RASD1, RASSF4, RB1CC1, RBBP6, RBIS, RBM17, RBM25, RBM3, RBM39, RBM43, RBM5, RBM6, RBM8A, RBMS1, RBMS3, RBMX, RBPJ, RBX1, RC3H1, RCAN1, RCN1, RCN2, RDH10, RDX, REEP5, REL, RETREG1, REXO2, RFC1, RGCC, RGMB, RGS16, RHEB, RHOA, RHOB, RHOBTB3, RHOC, RHOQ, RIF1, RIOK3, RNASE1, RND3, RNF13, RNF130, RNF213, RNH1, RNMT, RNPC3, RO60, ROCK1, ROCK2, ROMO1, RPGR, RPL10, RPL10A, RPL11, RPL12, RPL13, RPL13A, RPL14, RPL15, RPL17, RPL18, RPL18A, RPL19, RPL21, RPL22, RPL22L1, RPL23, RPL23A, RPL24, RPL26, RPL27, RPL27A, RPL28, RPL29, RPL3, RPL30, RPL31, RPL32, RPL34, RPL35, RPL35A, RPL36, RPL36A, RPL36AL, RPL37, RPL37A, RPL38, RPL39, RPL4, RPL41, RPL5, RPL6, RPL7, RPL7A, RPL8, RPL9, RPLP0, RPLP1, RPLP2, RPN2, RPS10, RPS11, RPS12, RPS13, RPS14, RPS15, RPS15A, RPS16, RPS17, RPS18, RPS19, RPS19BP1, RPS2, RPS20, RPS21, RPS23, RPS24, RPS25, RPS26, RPS27, RPS27A, RPS27L, RPS28, RPS29, RPS3, RPS3A, RPS4X, RPS4Y1, RPS5, RPS6, RPS7, RPS8, RPS9, RPSA, RRAS, RSBN1L, RSF1, RSL24D1, RSRC2, RSRP1, RTF1, RTF2, RTN3, RTN4, RTRAF, RWDD1, RYBP, S100A1, S100A10, S100A11, S100A13, S100A16, S100A4, S100A6, S100B, SAMD4B, SAMHD1, SAP18, SAP30, SAP30BP, SAR1A, SARAF, SAT1, SAT2, SAV1, SBDS, SBSPON, SCAF11, SCARB2, SCCPDH, SCN7A, SCN9A, SCP2, SDCBP, SEC11A, SEC31A, SEC61B, SEC61G, SEC62, SEC63, SECISBP2L, SELENOF, SELENOK, SELENOM, SELENOP, SELENOS, SELENOT, SELENOW, SEM1, SEMA3B, SEMA3C, SEMA4A, SEMA4B, SENP6, SEPTIN10, SEPTIN7, SERBP1, SERF2, SERINC1, SERINC3, SERP1, SERPINA5, SERPINB1, SERPINB6, SERPINE2, SERPING1, SERPINH1, SERTAD1, SESN3, SET, SETD2, SETD5, SF1, SF3B1, SF3B2, SF3B6, SFPQ, SFRP5, SGCB, SGCE, SH3BGRL, SH3BGRL3, SH3GLB1, SH3PXD2A, SHC4, SIPA1L2, SIVA1, SKI, SKIC3, SKIL, SKP1, SLC22A17, SLC25A3, SLC25A36, SLC25A4, SLC25A5, SLC25A6, SLC2A3, SLC35F1, SLC38A2, SLC39A1, SLC3A2, SLC44A1, SLC44A2, SLC5A3, SLTM, SMAD5, SMARCA5, SMC3, SMC5, SMCHD1, SMG1, SMIM5, SNAI1, SNCA, SNRNP70, SNRPB, SNRPB2, SNRPD2, SNRPG, SNRPN, SNU13, SNW1, SNX3, SNX6, SOCS3, SOD1, SOD2, SOD3, SON, SORBS1, SORBS2, SORCS1, SORT1, SOX10, SOX2, SOX4, SOX6, SP100, SPAG9, SPARC, SPARCL1, SPATA13, SPATA6, SPATS2L, SPCS1, SPCS2, SPCS3, SPEN, SPHK1, SPP1, SPPL2A, SPRY2, SPTAN1, SPTBN1, SPTSSA, SQSTM1, SREK1, SRGN, SRI, SRP14, SRP72, SRP9, SRPX, SRRM1, SRRM2, SRSF10, SRSF11, SRSF2, SRSF3, SRSF4, SRSF5, SRSF6, SRSF7, SRSF9, SSB, SSBP1, SSBP3, SSR2, SSR3, SSR4, ST13, STAG1, STAG2, STARD13, STAT3, STING1, STK17A, STMN1, STOM, STX12, SUB1, SUGT1, SUMO2, SUN2, SVIP, SYF2, SYNCRIP, SYNE2, SYPL1, SYT11, TACC1, TAF1D, TAF7, TAGLN2, TALDO1, TAMALIN, TAOK1, TAX1BP1, TAX1BP3, TBC1D15, TBCA, TBCB, TBL1XR1, TBX3, TCEA1, TCEAL3, TCEAL4, TCEAL7, TCEAL8, TCEAL9, TCF25, TCF4, TCIM, TCP1, TEAD1, TECR, TENT5A, TERF1, TERF2IP, TFAP2A, TFPI, TGFBR2, TGOLN2, THBS1, THOC2, THRAP3, TIMP1, TIMP2, TIMP3, TIMP4, TIPARP, TJP1, TKT, TLE4, TLE5, TLN1, TM9SF3, TMA7, TMBIM1, TMBIM4, TMBIM6, TMCO1, TMED10, TMED2, TMED4, TMED9, TMEM106B, TMEM109, TMEM123, TMEM176A, TMEM176B, TMEM245, TMEM256, TMEM258, TMEM43, TMEM50A, TMEM50B, TMEM59, TMEM87A, TMOD2, TMSB10, TMSB4X, TMT1A, TMX4, TNFAIP6, TNFRSF1A, TNRC6A, TNRC6B, TNRC6C, TNS1, TNS2, TOB1, TOB2, TOMM20, TOMM7, TOP1, TPI1, TPM1, TPM3, TPM4, TPR, TPT1, TRA2A, TRA2B, TRAM1, TRIM8, TRIP11, TRIR, TRMT112, TSC22D1, TSC22D2, TSC22D3, TSC22D4, TSPAN15, TSPAN3, TSPO, TSPYL2, TTC3, TTLL7, TTYH1, TUBA1A, TUBA1B, TUBB, TUBB2A, TUBB2B, TUBB4B, TULP3, TUT4, TXN, TXNDC15, TXNIP, U2SURP, UACA, UBA52, UBALD2, UBB, UBC, UBE2B, UBE2D2, UBE2D3, UBE2I, UBE2K, UBE2R2, UBE2S, UBL3, UBL5, UBXN1, UBXN2A, UBXN4, UPF2, UQCR10, UQCR11, UQCRB, UQCRH, UQCRQ, USP16, USP22, USP34, USP47, USP53, USP8, UTRN, VAMP2, VAMP3, VAMP5, VAPA, VCL, VCP, VDAC2, VEZF1, VGLL3, VGLL4, VIM, VMP1, VPS13C, VPS26A, VPS28, VPS4B, VWA1, WAC, WARS1, WASF2, WBP2, WDR83OS, WIPF1, WLS, WNT6, WSB1, WTAP, XBP1, XKR4, XRCC5, XRCC6, YBX1, YBX3, YIPF4, YME1L1, YPEL3, YTHDC1, YWHAB, YWHAE, YWHAG, YWHAH, YWHAQ, YWHAZ, YY1, ZBTB16, ZBTB20, ZBTB38, ZBTB44, ZBTB7A, ZC3H13, ZC3H15, ZC3HAV1, ZCCHC24, ZEB2, ZFAND5, ZFHX3, ZFP36, ZFP36L1, ZFP36L2, ZFR, ZFYVE16, ZMIZ1, ZMYND11, ZNF106, ZNF148, ZNF207, ZNF22, ZNF24, ZNF292, ZNF331, ZNF462, ZNF503, ZNF638, ZNF644, ZNF652, ZNF706, ZNF708, ZNF83, ZRANB2

Column: si_table_5_ddac043.xlsx-Schwann-ensembl_id
Caption: AMD (n = 9) and control (n = 10) donors across each cell population (**Supplementary Material, Table S5**)  Click here for additional data file
Genes (1722): A2M, AASS, ABCA1, ABCA10, ABCA6, ABCA8, ABCA9, ABCD3, ABHD5, ABL2, ABLIM1, ACAP2, ACAT1, ACKR3, ACTB, ACTG1, ACTN4, ACTR2, ACYP1, ADAM10, ADAR, ADD1, ADD3, ADGRB3, ADGRL3, ADH5, ADI1, ADIPOR2, ADIRF, AEBP1, AFF4, AHCYL1, AHI1, AHNAK, AHR, AKAP12, AKAP13, AKAP19, AKAP9, AKT3, ALCAM, ALDH1A1, ALDH3A2, ALDH6A1, AMD1, ANAPC11, ANAPC16, ANAPC5, ANGPTL4, ANK3, ANKRD10, ANKRD11, ANKRD12, ANP32A, ANP32B, ANTXR2, ANXA1, ANXA2, ANXA5, ANXA6, ANXA7, AP1S2, AP2B1, AP2M1, APC, APLP2, APOC1, APOD, APOE, APOL6, APP, APPL1, AQP7, ARAP2, ARF1, ARF4, ARGLU1, ARHGAP15, ARHGAP24, ARHGAP29, ARHGAP5, ARHGDIA, ARHGEF10, ARHGEF12, ARHGEF26, ARID1B, ARID4A, ARID4B, ARID5A, ARID5B, ARIH1, ARL13B, ARL2, ARL6IP1, ARL6IP4, ARL6IP5, ARLN, ARMCX3, ARPC1A, ARPC1B, ARPC2, ARPC3, ARPC5, ARPP19, ARRDC3, ART3, ASAH1, ASAP2, ASH1L, ASPA, ASPH, ASXL1, ATF3, ATF4, ATN1, ATOH8, ATOX1, ATP1A1, ATP1A2, ATP1B1, ATP2B1, ATP2B4, ATP5F1A, ATP5F1B, ATP5F1C, ATP5F1D, ATP5F1E, ATP5IF1, ATP5MC2, ATP5MC3, ATP5ME, ATP5MF, ATP5MG, ATP5MJ, ATP5MK, ATP5PD, ATP5PF, ATP5PO, ATP6AP2, ATP6V0B, ATP6V0E1, ATP6V1G1, ATRAID, ATRX, ATXN7L3B, AZGP1, B2M, BACH1, BAG1, BAG3, BANF1, BAZ1B, BBX, BCL2, BCL3, BCL6, BCLAF1, BDP1, BEX3, BEX4, BHLHE40, BIRC3, BLOC1S6, BLTP1, BLVRB, BNIP2, BNIP3, BNIP3L, BOD1L1, BPTF, BRD2, BRD4, BRD7, BRI3, BRK1, BSG, BTF3, BTG1, BTG2, BTG3, BZW1, C11orf58, C11orf96, C12orf57, C19orf53, C1QL1, C1R, C1S, C1orf198, C1orf21, C5orf24, C6orf62, CAB39L, CACYBP, CADM1, CADM2, CADM3, CADM4, CALCOCO2, CALD1, CALM1, CALM2, CALM3, CALR, CAMK2D, CAMLG, CAMTA1, CANX, CAP1, CAPNS1, CAPS, CAPZA2, CAPZB, CAST, CAT, CAVIN1, CAVIN3, CBR1, CBX3, CBX5, CCDC47, CCDC82, CCL2, CCN1, CCN2, CCN5, CCND2, CCNI, CCNL1, CCSER2, CD14, CD151, CD164, CD44, CD46, CD47, CD55, CD59, CD63, CD74, CD81, CD9, CD99, CDC42, CDC42EP4, CDC42SE1, CDC50A, CDC5L, CDH19, CDH2, CDK13, CDK2AP2, CDKN1A, CDKN1C, CDKN2AIP, CDV3, CEBPB, CEBPD, CEBPZ, CELF2, CENPC, CEP350, CEP85L, CERS2, CFAP97, CFD, CFDP1, CFL1, CFL2, CFLAR, CGGBP1, CHADL, CHCHD2, CHD1, CHD4, CHD7, CHD9, CHL1, CHMP2A, CHMP2B, CHMP3, CHMP5, CHORDC1, CHPT1, CHURC1, CIAO2B, CIB1, CIRBP, CIRSR, CITED2, CKB, CLASP2, CLDND1, CLIC1, CLIC4, CLIP1, CLK1, CLSTN1, CLTA, CLTC, CLU, CNBP, CNN3, CNOT2, CNOT4, CNP, CNPY2, CNTFR, COBL, COL18A1, COL1A1, COL1A2, COL21A1, COL28A1, COL3A1, COL4A1, COL4A2, COL6A1, COL9A3, COMMD6, COMT, COPE, COPS2, COPS9, COTL1, COX17, COX4I1, COX5B, COX6A1, COX6B1, COX6C, COX7A1, COX7A2, COX7B, COX7C, COX8A, COXFA4, CPEB4, CPNE3, CREB3L2, CREBRF, CRIP2, CRYAB, CSDE1, CSNK1A1, CSNK1E, CSRNP1, CSRP1, CST3, CSTB, CTDSPL, CTNNA1, CTNNAL1, CTNNB1, CTNND1, CTSD, CTSF, CTSL, CWF19L2, CXXC5, CYB5A, CYBA, CYBRD1, CYCS, CYP27A1, CYP2U1, CYSTM1, DAD1, DAG1, DAZAP2, DBI, DDIT3, DDIT4, DDT, DDX17, DDX18, DDX21, DDX24, DDX3X, DDX46, DDX5, DDX6, DEGS1, DEK, DEPP1, DHRS7, DHX36, DICER1, DIXDC1, DKK3, DLC1, DMD, DNAJA1, DNAJB1, DNAJB2, DNAJB4, DNAJB6, DNAJC21, DNAJC3, DNAJC8, DOCK5, DOCK7, DPYSL2, DRAP1, DST, DSTN, DUSP1, DUSP6, DUT, DYNC1H1, DYNC1I2, DYNC1LI2, DYNLL1, DYNLRB1, DYNLT3, ECE1, EDF1, EDNRB, EEA1, EEF1A1, EEF1B2, EEF1D, EEF2, EGR1, EGR3, EHBP1, EID1, EIF1, EIF1AX, EIF1B, EIF2AK2, EIF2S2, EIF3A, EIF3E, EIF3F, EIF3G, EIF3H, EIF3I, EIF3J, EIF3K, EIF4A1, EIF4A2, EIF4A3, EIF4B, EIF4G2, EIF4H, EIF5, EIF5A, EIF5B, ELF2, ELOB, ELOC, EMP1, EMP2, EMP3, ENDOD1, ENG, ENO1, ENSA, ENY2, EPAS1, EPB41L2, EPC1, ERBB3, ERBIN, ERF, ERH, ERO1B, ESD, ETFB, ETNK1, ETS1, EZR, F3, FABP5, FADS3, FAM107B, FAM133B, FAM177A1, FAM204A, FAM3C, FAM53C, FAU, FBLN2, FBXL3, FCGRT, FERMT2, FEZ1, FGF2, FGFBP2, FGFR1OP2, FGL2, FIBIN, FIGN, FILIP1L, FIS1, FKBP1A, FKBP2, FKBP5, FKBP8, FLNA, FLOT1, FN1, FNBP4, FNDC3A, FNTA, FOS, FOSB, FOSL2, FOXD3, FOXJ3, FOXO1, FOXO3, FOXP1, FRG1, FRMD4A, FRMD6, FSTL1, FSTL3, FTH1, FTL, FUNDC2, FUS, FXR1, FXYD1, FXYD3, FYN, G3BP1, GAB1, GABARAPL1, GABARAPL2, GADD45A, GADD45B, GALNT15, GALNT2, GAPDH, GAS2L3, GAS7, GATAD1, GATM, GBP2, GCC2, GDF10, GDI2, GEM, GFRA3, GGNBP2, GHITM, GINM1, GJC3, GLG1, GLIPR2, GLIS3, GLO1, GLS, GLUL, GNAI2, GNAS, GNB1, GNB2, GNG11, GNG12, GNG2, GNG5, GOLGA4, GOLGB1, GPATCH8, GPBP1, GPC1, GPM6B, GPNMB, GPR155, GPX3, GPX4, GRAMD2B, GRIK2, GSN, GSTK1, GSTM3, GSTO1, GSTP1, GTF2B, GTF2H5, GTF2I, GUK1, GULP1, H1-0, H1-10, H2AJ, H2AX, H2AZ1, H2AZ2, H3-3A, H3-3B, H4C3, HADHA, HADHB, HAND2, HBEGF, HBP1, HERPUD1, HES1, HEXIM1, HINT1, HIPK3, HLA-A, HLA-B, HLA-C, HLA-E, HMGB1, HMGB2, HMGN1, HMGN2, HMGN3, HNRNPA0, HNRNPA1, HNRNPA2B1, HNRNPA3, HNRNPAB, HNRNPC, HNRNPD, HNRNPDL, HNRNPF, HNRNPH1, HNRNPH3, HNRNPK, HNRNPM, HNRNPR, HNRNPU, HOOK3, HP1BP3, HSBP1, HSD17B12, HSP90AA1, HSP90AB1, HSP90B1, HSPA12A, HSPA1A, HSPA1B, HSPA2, HSPA5, HSPA6, HSPA8, HSPA9, HSPB1, HSPD1, HSPE1, HSPG2, HSPH1, HTRA1, HYCC1, ID1, ID2, ID3, ID4, IDI1, IDS, IER2, IER3, IER5, IER5L, IFI16, IFI27, IFI27L2, IFI35, IFI6, IFITM2, IFITM3, IFNAR1, IFRD1, IGFBP4, IGFBP5, IGFBP6, IGFBP7, IK, IL11RA, IL1RAP, IL6ST, ILF3, ING1, INTS10, INTS6, IQGAP1, IQGAP2, IRF1, IRF2BP2, IRS2, ISCU, ISG15, ITGA1, ITGA2, ITGA6, ITGAV, ITGB1, ITGB1BP1, ITGB4, ITGB8, ITM2B, ITM2C, ITPR1, ITPRID2, JADE1, JAK1, JMJD1C, JTB, JUN, JUNB, JUND, KANK2, KANSL1, KAT2B, KCNMB4, KCTD12, KCTD3, KDELR1, KDM5A, KDM6B, KDSR, KHDRBS1, KHDRBS3, KIAA1217, KIDINS220, KIF1B, KIF5B, KLC1, KLF13, KLF2, KLF3, KLF4, KLF6, KLF9, KLHL24, KMT2A, KMT2C, KMT2E, KPNB1, KRR1, KRT10, KRTCAP2, KTN1, L1CAM, LAMA4, LAMB1, LAMC1, LAMP1, LAMP2, LAMTOR1, LAMTOR4, LAMTOR5, LAPTM4A, LARP7, LARS1, LDHA, LDHB, LEPROT, LGALS1, LGALS3, LGALS3BP, LGI4, LIMA1, LITAF, LMAN1, LMBRD1, LMNA, LMO4, LNPEP, LONRF1, LPAR1, LPGAT1, LPL, LPP, LRP1, LRP10, LRPAP1, LRRC58, LRRC8A, LSM14A, LTBP3, LTBP4, LUC7L3, LY6E, LYST, MAFF, MAGED2, MAL, MAP1B, MAP1LC3B, MAP3K2, MAP4, MAP4K5, MAPK1, MAPRE2, MARCHF6, MARCKS, MARCKSL1, MAT2A, MATN2, MATN4, MBD2, MBNL1, MBNL2, MBOAT2, MBP, MCAM, MCL1, MDK, MDM4, MECP2, MED13L, MEF2C, MEGF9, METAP2, METRN, METRNL, MFAP4, MFGE8, MGP, MGST3, MIA, MICOS13, MID1IP1, MIDN, MIF, MIMS2, MINDY2, MKLN1, MKNK2, MLF1, MLH3, MLXIP, MORF4L1, MORF4L2, MPC1, MPHOSPH8, MPZ, MRFAP1, MRPL20, MRPL33, MRPS6, MSN, MT1A, MT1E, MT1M, MT1X, MT2A, MT3, MTCH1, MTDH, MTPN, MTR, MTRFR, MXI1, MXRA8, MYADM, MYDGF, MYL12A, MYL12B, MYL6, MYL9, MYLIP, MYO5A, MYO9A, MYOT, MZT2B, N4BP2L2, NAA38, NABP1, NACA, NAMPT, NAP1L1, NARS1, NASP, NBN, NCAM1, NCAM2, NCKAP1, NCOA1, NCOA7, NCOR1, NDFIP1, NDRG1, NDRG2, NDUFA1, NDUFA11, NDUFA12, NDUFA13, NDUFA5, NDUFAF3, NDUFB1, NDUFB10, NDUFB11, NDUFB2, NDUFB4, NDUFB6, NDUFB7, NDUFB8, NDUFB9, NDUFC1, NDUFC2, NDUFS4, NDUFS5, NDUFS6, NEDD8, NEDD9, NEGR1, NEMF, NENF, NES, NEU1, NFAT5, NFE2L2, NFIA, NFIB, NFIC, NFIL3, NFIX, NFKBIA, NFKBIZ, NGFR, NIBAN1, NIBAN2, NIPBL, NKTR, NLGN4X, NME3, NMT1, NNMT, NOL7, NOP53, NOP56, NPC2, NPEPPS, NPM1, NPTX2, NR2F1, NR2F2, NR3C1, NR4A1, NR4A2, NR4A3, NRDC, NRIP1, NRN1, NRXN1, NRXN3, NSA2, NSD3, NSRP1, NTM, NUCB1, NUCKS1, NUCLEOLIN, NUDC, NUDT3, NUDT4, NUFIP2, NUPR1, OAT, OAZ1, OCIAD1, ODC1, OGA, OGFRL1, OPTN, ORMDL1, OSBPL1A, OSBPL8, OST4, OTUD7B, P4HB, PA2G4, PABPC1, PABPN1, PAFAH1B1, PAIP2, PAK2, PAPOLA, PARK7, PAXBP1, PCBP1, PCBP2, PCDH9, PCF11, PCGF5, PCM1, PCMT1, PCMTD1, PCNP, PCSK2, PDAP1, PDCD5, PDE4DIP, PDGFA, PDIA3, PDIA6, PDK4, PDLIM2, PDLIM4, PDS5B, PEA15, PEBP1, PFDN1, PFDN5, PFKFB3, PFN1, PGK1, PGM2L1, PGRMC1, PHACTR4, PHC2, PHF20, PHF20L1, PHF3, PHIP, PHLDA1, PHLDA3, PHLDB1, PIK3R1, PIM3, PIP4K2A, PJA2, PKIG, PKM, PKN2, PLAAT3, PLAT, PLCE1, PLCG2, PLEKHA4, PLEKHA5, PLEKHB1, PLK2, PLP1, PLPP1, PLSCR1, PLSCR4, PLXDC2, PMEPA1, PMP2, PMP22, PNISR, PNN, PNPLA2, PNPLA8, PNRC1, PNRC2, POGZ, POLR1F, POLR2A, POLR2F, POLR2L, POMP, PON2, PPA1, PPDPF, PPIA, PPIB, PPIG, PPIL4, PPM1K, PPP1CB, PPP1R10, PPP1R12A, PPP1R15A, PPP1R15B, PPP1R1B, PPP2CB, PPP2R2A, PPP4R2, PPT1, PRDX1, PRDX2, PRDX5, PRDX6, PRELP, PRIMA1, PRKAR1A, PRKCA, PRKDC, PRMT2, PRNP, PROS1, PRP4K, PRPF38B, PRPF40A, PRPSAP1, PRRC2C, PRRG4, PRSS23, PRX, PSAP, PSIP1, PSMA1, PSMA3, PSMA7, PSMB1, PSMB3, PSMB4, PSMB6, PSMC5, PSMC6, PSMD8, PSME1, PTAR1, PTEN, PTGDS, PTGES3, PTGS2, PTK2, PTMA, PTMS, PTP4A2, PTPN12, PTPN13, PTPRA, PTPRZ1, PTTG1IP, PTX3, PUF60, PUM1, PURA, PWWP3A, PYGL, PYURF, QKI, R3HDM2, RAB10, RAB14, RAB21, RAB2A, RAB34, RAB5A, RAB5C, RAB6A, RAB7A, RABAC1, RAC1, RACK1, RAD21, RAD23A, RALBP1, RALGPS2, RAN, RAP1A, RAP1B, RAPGEF5, RARRES2, RASD1, RASSF4, RB1CC1, RBBP6, RBIS, RBM17, RBM25, RBM3, RBM39, RBM43, RBM5, RBM6, RBM8A, RBMS1, RBMS3, RBMX, RBPJ, RBX1, RC3H1, RCAN1, RCN1, RCN2, RDH10, RDX, REEP5, REL, RETREG1, REXO2, RFC1, RGCC, RGMB, RGS16, RHEB, RHOA, RHOB, RHOBTB3, RHOC, RHOQ, RIF1, RIOK3, RNASE1, RND3, RNF13, RNF130, RNF213, RNH1, RNMT, RNPC3, RO60, ROCK1, ROCK2, ROMO1, RPGR, RPL10, RPL10A, RPL11, RPL12, RPL13, RPL13A, RPL14, RPL15, RPL17, RPL18, RPL18A, RPL19, RPL21, RPL22, RPL22L1, RPL23, RPL23A, RPL24, RPL26, RPL27, RPL27A, RPL28, RPL29, RPL3, RPL30, RPL31, RPL32, RPL34, RPL35, RPL35A, RPL36, RPL36A, RPL36AL, RPL37, RPL37A, RPL38, RPL39, RPL4, RPL41, RPL5, RPL6, RPL7, RPL7A, RPL8, RPL9, RPLP0, RPLP1, RPLP2, RPN2, RPS10, RPS11, RPS12, RPS13, RPS14, RPS15, RPS15A, RPS16, RPS17, RPS18, RPS19, RPS19BP1, RPS2, RPS20, RPS21, RPS23, RPS24, RPS25, RPS26, RPS27, RPS27A, RPS27L, RPS28, RPS29, RPS3, RPS3A, RPS4X, RPS4Y1, RPS5, RPS6, RPS7, RPS8, RPS9, RPSA, RRAS, RSBN1L, RSF1, RSL24D1, RSRC2, RSRP1, RTF1, RTF2, RTN3, RTN4, RTRAF, RWDD1, RYBP, S100A1, S100A10, S100A11, S100A13, S100A16, S100A4, S100A6, S100B, SAMD4B, SAMHD1, SAP18, SAP30, SAP30BP, SAR1A, SARAF, SARS1, SAT1, SAT2, SAV1, SBDS, SBSPON, SCAF11, SCARB2, SCCPDH, SCN7A, SCN9A, SCP2, SDCBP, SEC11A, SEC31A, SEC61B, SEC61G, SEC62, SEC63, SECISBP2L, SELENOF, SELENOK, SELENOM, SELENOP, SELENOS, SELENOT, SELENOW, SEM1, SEMA3B, SEMA3C, SEMA4A, SEMA4B, SENP6, SEPTIN10, SEPTIN2, SEPTIN7, SERBP1, SERF2, SERINC1, SERINC3, SERP1, SERPINA5, SERPINB1, SERPINB6, SERPINE2, SERPING1, SERPINH1, SERTAD1, SESN3, SET, SETD2, SETD5, SF1, SF3B1, SF3B2, SF3B6, SFPQ, SFRP5, SGCB, SGCE, SH3BGRL, SH3BGRL3, SH3GLB1, SH3PXD2A, SHC4, SIPA1L2, SIVA1, SKI, SKIC3, SKIL, SKP1, SLC22A17, SLC25A3, SLC25A36, SLC25A4, SLC25A5, SLC25A6, SLC2A3, SLC35F1, SLC38A2, SLC39A1, SLC3A2, SLC44A1, SLC44A2, SLC5A3, SLTM, SMAD5, SMARCA5, SMC3, SMC5, SMCHD1, SMG1, SMIM5, SNAI1, SNCA, SNRNP70, SNRPB, SNRPB2, SNRPD2, SNRPG, SNRPN, SNU13, SNW1, SNX3, SNX6, SOCS3, SOD1, SOD3, SON, SORBS1, SORBS2, SORCS1, SORT1, SOX10, SOX2, SOX4, SOX6, SP100, SPAG9, SPARC, SPARCL1, SPATA13, SPATA6, SPATS2L, SPCS1, SPCS2, SPCS3, SPEN, SPHK1, SPP1, SPPL2A, SPRY2, SPTAN1, SPTBN1, SPTSSA, SQSTM1, SREK1, SRGN, SRI, SRP14, SRP72, SRP9, SRPX, SRRM1, SRRM2, SRSF10, SRSF11, SRSF2, SRSF3, SRSF4, SRSF5, SRSF6, SRSF7, SRSF9, SSB, SSBP1, SSBP3, SSR2, SSR3, SSR4, ST13, STAG1, STAG2, STARD13, STAT3, STING1, STK17A, STMN1, STOM, STX12, SUB1, SUGT1, SUMO2, SUN2, SVIP, SYF2, SYNCRIP, SYNE2, SYPL1, SYT11, TACC1, TAF1D, TAF7, TAGLN2, TALDO1, TAMALIN, TAOK1, TAX1BP1, TAX1BP3, TBC1D15, TBCA, TBCB, TBL1XR1, TBX3, TCEA1, TCEAL3, TCEAL4, TCEAL7, TCEAL8, TCEAL9, TCF25, TCF4, TCIM, TCP1, TEAD1, TECR, TENT5A, TERF1, TERF2IP, TFAP2A, TFPI, TGFBR2, TGOLN2, THBS1, THOC2, THRAP3, TIMP1, TIMP2, TIMP3, TIMP4, TIPARP, TJP1, TKT, TLE4, TLE5, TLN1, TM9SF3, TMA7, TMBIM1, TMBIM4, TMBIM6, TMCO1, TMED10, TMED2, TMED4, TMED9, TMEM106B, TMEM109, TMEM123, TMEM176A, TMEM176B, TMEM245, TMEM256, TMEM258, TMEM43, TMEM50A, TMEM50B, TMEM59, TMEM87A, TMOD2, TMSB10, TMSB4X, TMT1A, TMX4, TNFAIP6, TNFRSF1A, TNRC6A, TNRC6B, TNRC6C, TNS1, TNS2, TOB1, TOB2, TOMM20, TOMM7, TOP1, TPI1, TPM1, TPM3, TPM4, TPR, TPT1, TRA2A, TRA2B, TRAM1, TRIM8, TRIP11, TRIR, TRMT112, TSC22D1, TSC22D2, TSC22D3, TSC22D4, TSPAN15, TSPAN3, TSPO, TSPYL2, TTC3, TTLL7, TTYH1, TUBA1A, TUBA1B, TUBB, TUBB2A, TUBB2B, TUBB4B, TULP3, TUT4, TXN, TXNDC15, TXNIP, U2SURP, UACA, UBA52, UBALD2, UBB, UBC, UBE2B, UBE2D2, UBE2D3, UBE2I, UBE2K, UBE2R2, UBE2S, UBL3, UBL5, UBXN1, UBXN2A, UBXN4, UPF2, UQCR10, UQCR11, UQCRB, UQCRH, UQCRQ, USP16, USP22, USP34, USP47, USP53, USP8, UTRN, VAMP2, VAMP3, VAMP5, VAPA, VCL, VCP, VDAC2, VEZF1, VGLL3, VGLL4, VIM, VMP1, VPS13C, VPS26A, VPS28, VPS4B, VWA1, WAC, WARS1, WASF2, WBP2, WDR83OS, WIPF1, WLS, WNT6, WSB1, WTAP, XBP1, XKR4, XRCC5, XRCC6, YBX1, YBX3, YIPF4, YME1L1, YPEL3, YTHDC1, YWHAB, YWHAE, YWHAG, YWHAH, YWHAQ, YWHAZ, YY1, ZBTB16, ZBTB20, ZBTB38, ZBTB44, ZBTB7A, ZC3H13, ZC3H15, ZC3HAV1, ZCCHC24, ZEB2, ZFAND5, ZFHX3, ZFP36, ZFP36L1, ZFP36L2, ZFR, ZFYVE16, ZMIZ1, ZMYND11, ZNF106, ZNF148, ZNF207, ZNF22, ZNF24, ZNF292, ZNF331, ZNF462, ZNF503, ZNF638, ZNF644, ZNF652, ZNF706, ZNF708, ZNF83, ZRANB2
